Paper: PMC11707288
Source: Rummagene, which extracts columns of genes from supplementary tables. Genes are given as human symbols even where the study used another organism, and not in the table's order.

Column: 41598_2024_84202_MOESM1_ESM.pdf-2-S13
Genes (10): RPS27, RPS24, RPS26, RPS15, RPS19, RPS25, RPS18, RPS17, RPS21, RPS23

Column: 41598_2024_84202_MOESM1_ESM.pdf-3-Unnamed_0
Genes (11): RPS15, RPS18, RPS21, RPS26, RPS27, RPS13, RPS25, RPS19, RPS24, RPS23, RPS17
